Source: Rummagene, which extracts columns of genes from supplementary tables. Genes are given as human symbols even where the study used another organism, and not in the table's order.

Genes (38): RUMY4, GPRIN2, RUMY3, SMN2, PDZK1, SMN1, FCGR1A, GTF2H2C, CFC1B, SRGAP2B, DUSP22, NCF1, SRGAP2C, GTF2I, CD8B2, ARHGEF35, HYDIN, ARHGAP11A, FRMPD2, CHRNA7, NPY4R, GTF2IRD2, CD8B, GTF2H2, GTF2IRD2B, SRGAP2, NAIP, RUMY2, CHRFAM7A, ARHGEF5, RUMY1, GPHRA, GPHRB, ROCK1, CFC1, PTPN20, OCLN, NPY4R2
Column: media-1.xlsx-S3-Table_S3_Genes_included_in_this_study; media-1.xlsx-S3-Unnamed_1

Paper: PMC12642434
